Paper: PMC13696701
Gene lists read by software from the paper's tables and supplementary files (Rummagene). Names were converted to human gene symbols, whatever the organism studied; row order is not kept.

Column: 41467_2026_78075_MOESM4_ESM.xlsx-Cross-reactivity_TCR-TCR_group; 41467_2026_78075_MOESM4_ESM.xlsx-Cross-reactivity_Peptide-TCR_group
Genes (11): BBS9, C12orf57, C2, C3, C4A, C5, C6, C7, C9, PLAC8, SUPT20H
